Paper: PMC10667059
Gene lists read by software from the paper's tables and supplementary files (Rummagene). Names were converted to human gene symbols, whatever the organism studied; row order is not kept.

Column: 5057009.f1.docx-0-Gene
Caption: Table S1: primers used in RT-PCR for dictation of indicated human gene. Table S2: primers used in RT-PCR for dictation of indicated mouse gene. Table S3: the manufacturers and catalog numbers of regarding antibodies used for IHC and WB  Click here for additional data file
Genes (7): TNFRSF11B, IL17A, ROCK2, TNFSF11, MAPK8, JAK2, GAPDH
